Paper: PMC12379261
Source: Rummagene, which extracts columns of genes from supplementary tables. Genes are given as human symbols even where the study used another organism, and not in the table's order.

Column: 41467_2025_61847_MOESM1_ESM.pdf-2-Unnamed_0
Genes (9): CDKN2B, GAPDH, SPP1, MMP12, CDKN2A, CDKN1B, CDKN1A, MKI67, TP53

Column: 41467_2025_61847_MOESM7_ESM.xlsx-Fig_8-Unnamed_2
Genes (200): FHAD1, VAV3, NME5, PBX1, THAP3, PCDHB16, INTS11, CLCN6, YPEL2, SPON2, PRKCZ, IFIT2, CFAP57, AGR2, RAB7B, MAP2K6, APBA1, PNPLA7, CDK11B, DEFB1, SEMA4A, WFDC1, CENPS, TNFRSF14, SLC45A1, NPR1, MYL3, KMO, RAB3A, PDK4, PGD, SATB1, OGDHL, GRIN2D, STON2, THY1, IGFBP1, RTP4, USP2, NMNAT1, HOPX, CFAP206, ARRB1, CPTP, MIB2, RTN4RL2, TMEM174, AKR1C2, SLC15A1, MCHR1, FLVCR2, HEY1, PHF13, KAZN, TMT1A, FAAP20, AGTRAP, RSAD2, KLF15, DDIT4L, GPR137C, SOSTDC1, PCDHB12, PAIP2B, ACKR2, DNAH7, NUPR1, TMEM37, FCGBP, CCL2, CEP104, KIAA2013, ACSM5, CCN5, SLC25A33, SMAD9, GPRIN3, SAMD11, RAB26, SEMA3F, UBE4B, SYT10, CDH6, MAP7D2, SULT1C2, CDH1, EEIG1, RERG, AIRE, CCDC183, C1orf174, AGMAT, CLSTN1, SGK2, DNAAF3, PEX14, LRRC32, CLDN3, DEPTOR, SLC2A5, MCF2L, LAMA1, SESN3, ELOVL6, GPR157, SERPINF2, KLHL17, ALDH1A1, PIM2, FBXO44, ZNF385B, FAXDC2, MTHFR, CD4, SULT2B1, ZNF467, KLHL21, PLEKHG5, H2AC25, KSR2, KATNAL2, VPS13D, FABP3, TMEM86A, PRXL2B, TMEM52, KCNJ13, CCDC160, NR3C2, VAMP3, IGSF5, IFIT1, ISG15, GPR153, ALDH8A1, CAMTA1, CTNNBIP1, INHA, SDF4, SMIM1, CSRNP3, PLA1A, SSU72, ZMYND12, FNDC10, HYKK, PCSK4, KLHL14, THEMIS2, DHRS3, SYNGR1, FMO5, MAF, NTNG2, CASP9, RBP7, APOBEC3G, CYP3A5, CCDC40, CCDC69, ZNF491, BCO1, PIK3IP1, SPSB1, TBC1D1, KCNAB2, TSPAN33, GALNT15, DRC2, MAP1LC3C, VASH1, C5AR1, FBXO6, VEPH1, RERE, MYLK4, ARHGEF16, EVC, ANXA13, TPRG1L, FAM117A, FBXO2, PLSCR4, FAT4, VWA1, SNED1, GNG7, STUM, CACNA1H, SLC6A13, CCDC62, CRYAB, DFFA, TMEM140, GALM, C8orf34, AICDA, TMEM240, DNAJC11, CHRNA1

Column: 41467_2025_61847_MOESM7_ESM.xlsx-Fig_8-Unnamed_11
Genes (199): PKMYT1, CXCL2, SLC1A4, EMB, CLSPN, RFLNA, HASPIN, NR4A3, INPP5D, CCL20, FRMD6, KIF23, F3, TUBA1C, BMAL2, AOX1, SPSB4, UHRF1, PARM1, IQGAP3, RAD54L, CENPK, FOXC2, NCAPG, H1-1, IL11, CSRP1, MKI67, FOXM1, LYPD6, PIEZO1, CPM, CSF2, ABCB1, KRTAP2-3, ALOX5AP, CXCL5, ADAMTS1, CXCL11, NCAM1, SLC20A2, GBP1, GLIPR1, E2F8, CD274, FAT3, HAVCR1, FBXO43, ERFE, PIDD1, CNN1, KRT17, PDE1C, H2BC3, E2F2, NIPAL4, APBB1IP, SLC7A11, GTSE1, TUBB2A, TUBB6, NOG, PTCHD4, INHBB, FYN, ASF1B, TCF19, SMTN, EFNB2, AURKB, NEXN, TGFB2, PHLDA2, CDKN1A, FAXC, CCND1, EXO1, PIMREG, KRT7, MTFR2, H1-3, CHAC1, CSPG5, EDA2R, NCAPH, ICAM2, CENPM, TAGLN, ZWINT, PDCD1LG2, BARD1, MCM10, SKA3, NOCT, FAM111B, FANCA, BRIP1, TRIP13, CDCA8, SYK, TYMS, COTL1, LRP8, CDCA3, CTPS1, ANLN, MYL9, BMP2, KNL1, CDC45, XRCC3, SLC7A5, CACNG4, TRAF1, CENPU, LY75, FGF1, E2F7, GPRC5A, FANCI, DAPP1, PBK, FRMPD2, ALDH1B1, CDK1, RFC3, AEBP1, H1-5, CXCL8, TUBB4B, THBS1, DTL, COXFA4L3, TICRR, E2F1, FLG, LDLR, GOLGA7B, SHCBP1, SPC24, AREG, SPOCD1, SPC25, ABTB3, CCNE2, RELT, HBEGF, PCLAF, IFFO2, PTX3, CCND2, PRSS23, ESCO2, ANKRD1, CPA4, H2AC15, TPM2, INHBA, LY6K, HSD17B6, SKA1, PTGER4, CXCL3, MYC, RRM2, KIFC1, TNFRSF9, TSPAN18, NUF2, CKAP2L, WNT7A, FOSL1, LIF, CCNA2, EPPK1, EDN1, BAAT, EDN2, ANXA3, SERPINE1, IL23A, PLAU, DYSF, IGFBP5, POLQ, DSCC1, UBASH3B, CDCA5, HJURP, PHYHD1, KRT34, MND1, CDT1, MYBL2, TNF, NGF, TSPAN2, GADD45A, CDC6

Column: 41467_2025_61847_MOESM7_ESM.xlsx-Fig_9-Unnamed_1
Genes (346): SPC25, PHLDA2, FAM111B, EDA2R, CEP104, INTS11, SEMA4A, ZWINT, NOC2L, CENPU, H1-5, SLC1A4, FANCI, PRUNE2, CPM, PDCD1LG2, MND1, MIB2, DNAAF3, THBS1, SULT2B1, PRSS23, NCAPG, LRRC47, FRMPD2, LRRC32, MAF, DTL, NR3C2, ZNF593, CAMTA1, PER3, COTL1, PTCHD4, H6PD, GBP1, NIPAL4, VAMP3, FOXC2, TP73, ESCO2, TMEM240, KRT7, NPR1, DSCC1, FAT3, SLC15A1, PUSL1, INHBB, FGF1, LAMB3, SERPINE1, AGR2, TNFRSF10D, VWA1, CSPG5, TSPAN33, FOSL1, MEGF6, LIMA1, PLEKHM2, EMB, GALM, NOL9, KCNJ13, TRAF1, TAGLN, CSRNP3, CDCA5, MTHFD2, CDKN2B, ZNF491, EXO1, CXCL2, RERG, MYADM, PRKCZ, AURKAIP1, PLK2, TICRR, ACAP3, SKA1, SPON1, IL11, WFDC1, F3, WRAP73, CACNG4, ZNF385B, IGFBP5, COXFA4L3, LRP8, ICMT, EVC, CENPM, LIF, CCNE2, LDLR, PHYHD1, PLOD1, NCAM1, THEMIS2, PANK4, WNT7A, CDK1, TSPAN2, MYL9, UBASH3B, RAD54L, CPTP, ADAMTS1, AOX1, BRIP1, PTGER4, MACO1, DNAJC11, SCNN1D, PRXL2B, RTP4, ELOVL6, CXCL8, E2F7, SKI, SHCBP1, VAV3, AURKB, PKMYT1, MCM10, AGRN, POLQ, CDH1, RAB26, CCN1, RRS1, RNF207, KRT34, GTSE1, SSU72, GPRC5A, THAP3, PMEPA1, GPR153, PHF13, C5AR1, YPEL2, TNFRSF9, CDT1, NOP16, KLHL21, TMEM201, RTN4RL2, NEXN, TNF, APBB1IP, ACOT7, MMP23B, DFFA, NR4A3, TMEM37, INPP5D, CXCL1, DEFB1, CNN1, CDK11A, NOG, CXCL5, PTX3, CDH6, FAT4, PIK3IP1, CRYAB, IQGAP3, SCD, CSRP1, H2AC15, H2AC25, PEX10, CD274, CENPK, SLC9A1, SLC6A13, AEN, CTPS1, ABCB1, NGF, LMNB1, CYP3A5, PSAT1, GLIPR1, NPHP4, RELT, PRDM2, TCF19, HDAC1, CSF2, CTNNBIP1, SMAD9, CDCA3, CCND2, LYPD6, CKAP2L, H1-3, SLC7A11, ABTB2, ANLN, SMTN, BMP2, ALDH1B1, FYN, ALDH1A1, MKI67, USP2, CCNL2, CCNA2, AJAP1, RSAD2, GADD45A, BMAL2, HAVCR1, AICDA, SPC24, EDN1, CHAC1, RFLNA, PDLIM7, TUBB6, SYNGR1, SPOCD1, IGFBP1, PAIP2B, TPRG1L, CDCA8, LMNB2, KIFC1, PLA1A, TUBB2A, LY6K, H1-1, IFIT1, ACTB, CDC6, H2BC3, INHBA, TUBA1C, CXCL3, ANXA3, FASN, KLHL17, TGFB2, CCDC62, UHRF1, E2F2, CLDN1, DYSF, E2F8, FGGY, THY1, PBK, NADK, OGDHL, FAAP20, STON2, CLSPN, ARHGEF16, TNFRSF14, FAXC, GPR157, MAP7D2, TSPAN18, AEBP1, AREG, FOXM1, CCND1, ASF1B, FANCA, E2F1, HBEGF, CCDC183, TNFRSF25, KATNAL2, KRTAP2-3, LAMA1, ATAD3A, C1orf174, TPM2, CCDC160, TMEM174, ABTB3, CDK11B, PIEZO1, SDF4, STC2, PCDHB12, CPA4, EDN2, PDGFB, MTFR2, NUPR1, LY75, SYK, MAD2L2, RER1, CDKN1A, PDE1C, NTNG2, MYC, KRT17, AKAP12, KIF23, NCAPH, ACTN1, PIDD1, GRIN2D, KLF15, PGD, ZCCHC17, FRMD6, IL23A, TRIP13, JAK1, ERFE, LAMC2, KCNAB2, TYMS, MYBL2, ANKRD1, NOCT, ATF3, ACSM5, FLNA, IFFO2, C1orf159, EFNB2, KMO, RRM2, SLC7A5, EPPK1, NUF2, DFFB, STUM, SLC20A2, PLAU, PLEKHG5, CCL20, CDC45, BARD1
